Paper: PMC6972025
Source: Rummagene, which extracts columns of genes from supplementary tables. Genes are given as human symbols even where the study used another organism, and not in the table's order.

Column: 13148_2019_790_MOESM1_ESM.xls-ST4_Correlations_table-Unnamed_3
Caption: A group of 40 severely obese patients underwent elective bariatric surgery (See Additional file **1**)  Additional file 1: Table S1. Type of the bariatric surgery in 40 severely obese patients. Table S2. Baseline and follow-up characteristics of severely obese cohort before and 12 months after bariatric surgery. Table S3. 4857 significant CpG sites associated with pre- and post bariatric surgery difference form EWAS analysis. Table S4. Correlations of change in DNA methylation with change in clinical measures in pre- and post-surgery cohort. Table S5. Reactome enriched terms based on EWAS results. Table S6. Gene ontology terms enriched based on correlated with clinical traits CpG sites from DAVID software. Table S7. Top 10 gene ontology terms enriched based on correlated with clinical traits CpG sites from Metacore software. Table S8. Top 10 gene-dieseses assotiations enriched based on correlated with clinical traits CpG sites from Metacore software. Table S9. Top 30 trancription factors calculated based on a correlated CpG sites with clinical traits by Metacore software. Table S10. TCF7L1 and LMO2 transcription factore and their associated genes from Metacore software. Table S11. DNA methylation levels significantly associated with gene expression levels from blood derived from publically available data (https://www.genenetwork.nl/biosqtlbrowser/). Table S12. 4857 significant CpG sites associated with pre-and post bariatric surgery difference from EWAS analysis separately for 3 cohorts and a combined effect. Table S13. Characteristics of 2 Lifelines subcohorts, healthy lean and healthy obese
Genes (315): ACAD9, ACD, ACOT7, ADAM10, ADAMTS15, ADCY5, ADGRB3, ADRB1, ADRB3, AFAP1L1, AHCTF1, AKAP1, ANKRD12, ARF6, ARIH2, ARL5B, ASB1, ASH2L, ATAD2B, ATF1, ATG9B, ATP5MC2, ATP6V0C, BARX2, BCL2L11, BHLHE22, BICC1, BRD2, C1QL2, C1orf35, C6orf136, CABP7, CBX3, CBX6, CCDC85B, CD63, CD83, CDK17, CDKN3, CELF4, CEP76, CFL1, CHD7, CIAO2B, CITED2, CNST, CPSF2, CREM, CRYBA2, CTF1, CTNNA2, CUTA, CXCL12, CYBC1, DBX2, DDX54, DIPK1A, DLX2, DNAAF2, DNM2, DOCK7, DTWD2, DUSP10, DUSP5, E2F3, EEF1D, EFNA3, EHBP1L1, EIF3A, EIF4A3, EMILIN3, EML6, EMX2, EN2, ENDOD1, EPC2, EPOP, ERBB4, ESYT3, EWSR1, FAM135B, FAM168B, FANCI, FBXL14, FBXL22, FBXO31, FCHO2, FCHSD2, FEZF1, FJX1, FOSL2, FOXD3, FRYL, FTH1, FUT8, GABRB3, GAD1, GALNT16, GATA4, GATA6, GLI1, GLTPD2, GOT2, GPR135, GPR137B, GPS2, GTF2A1, GUK1, HARS1, HDAC11, HDAC4, HES5, HES6, HMX2, HNRNPA2B1, HNRNPUL1, HOXA10, HOXA13, HOXA7, HOXD9, HS3ST3B1, HSPD1, IAH1, ICAM1, ID4, IER2, IKZF1, ILKAP, ING1, INSR, IPO7, IRF2BP1, ITPKB, KCNA1, KCNK4, KCTD7, KDM5B, KIF26B, KIFC1, KLHL21, KLRG2, KRAS, LBH, LCMT1, LEPROTL1, LMO2, LPCAT1, LRCH1, LRRC26, MAFA, MAFB, MAGI1, MAML3, MAP3K11, MAP6, MAU2, MEGF9, MESP1, METTL21A, MEX3B, MITF, MKX, MLLT6, MLXIP, MNX1, MOAP1, MORF4L1, MPC1, MYH10, MZF1, NALF1, NANP, NCAM1, NCOA5, NCR3LG1, NDFIP1, NDUFS7, NELFB, NEUROG1, NHLH2, NIPAL3, NIPSNAP2, NKX6-2, NOA1, NRARP, NTNG1, NUDT19, OTUD4, OVOL1, OXR1, P3H1, PAOX, PARD3B, PCNT, PDE4C, PDGFA, PDXK, PDZD8, PEBP1, PHLDA2, PIK3R2, PITX2, PKNOX1, PKP1, PLEC, PLSCR3, POLH, POLR2D, POMC, PPARGC1B, PPP1R9B, PPP5C, PRMT7, PRR12, PRR15, PSMB10, PSPC1, RAB11FIP4, RASL11A, RBBP4, RBFA, RCC1, RCCD1, RNASEK, RNF126, RNF207, RNF220, RNF38, RPL28, RPL7, RPN1, RRP1, RRP7A, SALL3, SALL4, SAMD15, SARAF, SART1, SBDS, SEC63, SEMA5B, SEPHS1, SERTAD4, SETD7, SKI, SKOR1, SLC12A2, SLC25A11, SLC25A24, SLC35E1, SNCAIP, SOBP, SOX7, SP4, SPATA13, SPATS2L, SPRTN, SPRY2, SSTR2, SSU72, ST6GAL1, ST6GALNAC2, STAU1, STBD1, STC2, STK32B, STMP1, SUGP2, SUMO3, TBL3, TBXT, TCF25, TCF7L1, TCP11L2, TEFM, TGFBRAP1, THAP11, THRB, TIMM13, TLE3, TLNRD1, TM2D2, TMEM80, TPCN1, TRAPPC10, TRIM41, TRIM47, TRIM7, TRIM71, TSPAN17, TTC38, TXNDC15, UBA52, UGCG, UNCX, UVSSA, VAPA, VARS1, VGLL4, VPS36, VPS9D1, WAC, WBP1, WNT3, WNT5A, ZBTB16, ZBTB2, ZFYVE19, ZMYND19, ZNF280B, ZNF566, ZNF646, ZNF696, ZNF747, ZSWIM6

Column: 13148_2019_790_MOESM1_ESM.xls-ST9_Metacore_top30TF-Unnamed_1
Genes (18): CREB1, E2F1, E2F4, ETS1, FOXP3, GATA1, GLIS3, KLF4, LMO2, MYC, NANOG, SOX2, SOX9, SP1, TAL1, TFCP2L1, ZEB1, ZFX

Column: 13148_2019_790_MOESM1_ESM.xls-ST10_Metacore_TF_Genes-Unnamed_1
Genes (88): ADRB3, AHDC1, AKAP1, ARIH2, ASB1, ATP6V0C, C6orf136, CD63, CDKN3, CHD7, CITED2, EBF3, EML6, EPC2, EPOP, FANCI, FBXL14, FBXO31, FOXD3, GABRB3, GLI1, GTF2A1, HES6, HS3ST3B1, IER2, KDM5B, KIFC1, KLHL21, KLRG2, LBH, LPCAT1, LRCH1, MAFA, MAFB, MAGI1, MEGF9, MESP1, MITF, MLLT6, MOAP1, MZF1, NCAM1, NDUFS7, NEUROG1, NIPSNAP2, NRARP, OTUD4, OXR1, PAX2, PCDH8, PDE4C, PDGFA, PITX2, PKNOX1, RAB11FIP4, RASL11A, RCCD1, RNASEK, RRP1, SALL3, SALL4, SIX3, SKOR1, SLC35E1, SMAD7, SOX7, SPRY2, ST6GALNAC2, STK32B, SUMO3, TBXT, TEFM, TLE3, TLNRD1, TM2D2, TRIM47, TRIM71, TSPAN17, TTC38, UGCG, UVSSA, VGLL4, WNT3, WNT5A, ZBTB16, ZNF280B, ZNF503, ZSWIM6

Column: 13148_2019_790_MOESM1_ESM.xls-ST10_Metacore_TF_Genes-Unnamed_4
Genes (124): ACOT7, ADRB1, AFAP1L1, AHCTF1, AHDC1, AKAP1, ASB1, ATF1, ATG9B, ATP5MC2, BCL2L11, BRD2, CBX3, CDK17, CDKN3, CITED2, CNST, CPSF2, CREM, DIPK1A, DNM2, E2F3, EBF3, EEF1D, ELFN1, EMILIN3, EN2, ENDOD1, EPOP, EWSR1, FANCI, FBXL22, FCHO2, FTH1, GAD1, GATA6, GOT2, GPR137B, GPS2, HARS1, HDAC11, HDAC4, HES5, HNRNPA2B1, HOXD9, HS3ST3B1, HS6ST1, IAH1, IER2, IKZF1, ING1, INSR, IRF2BP1, KCTD7, KIFC1, KLHL21, LPCAT1, MAFA, MAGI1, MAP6, MAU2, MITF, MNX1, MYH10, NANP, NCAM1, NDFIP1, NHLH2, NIPAL3, NIPSNAP2, NRARP, OTUD4, PAOX, PDE4C, PDZD8, PHLDA2, PIK3R2, PKP1, PLEC, PLSCR3, PPP1R9B, PPP5C, RAB11FIP4, RASL11A, RBBP4, RBFA, RCC1, RNF220, RPN1, RRP1, SETD7, SKI, SKOR1, SLC12A2, SLC35E1, SMAD7, SMARCD2, SOBP, SOX1, SOX7, ST6GAL1, ST6GALNAC2, TBL3, TCF25, TCF7L1, TCP11L2, THAP11, TIMM13, TLNRD1, TRAPPC10, TRIM47, TRIM71, TSPAN17, UBA52, UGCG, VAPA, VGLL4, VPS36, VPS9D1, WBP1, WNT3, WNT5A, ZNF516, ZSWIM6

Column: 13148_2019_790_MOESM1_ESM.xls-ST_11_Gene_expression-Unnamed_3; 13148_2019_790_MOESM1_ESM.xls-ST_11_Gene_expression-Unnamed_7
Genes (44): AAMP, ADD2, ASCL2, ATP10A, ATP5MG, BFSP1, CFL1, CLEC11A, CPSF3, CRACR2B, EPHA4, GAPDH, GPR137B, IGFBP3, INPP5E, L3HYPDH, LIN37, LSM2, LYSMD2, MRNIP, MZT2A, OTUD1, PELP1, PIEZO1, RASSF1, SF3B6, SKIC2, STK11, TMEM80, TNFRSF25, TRIM47, ZNF134, ZNF154, ZNF211, ZNF256, ZNF417, ZNF418, ZNF518B, ZNF530, ZNF544, ZNF551, ZNF671, ZNF814, ZSCAN18
